Paper: PMC12293480
Source: Rummagene, which extracts columns of genes from supplementary tables. Genes are given as human symbols even where the study used another organism, and not in the table's order.

Column: cells-14-01073.nxml-Table_1-Levels
Genes (12): KLF4, MET, SOX2, MDK, KRT17, USP8, PTPN11, NR1I2, MYC, SFRP4, RAD18, HSPA5

Column: cells-14-01073.nxml-Table_4-Levels
Genes (8): APAF1, E2F7, PLEK2, ANP32E, CASP8, KLF3, LATS1, MAP3K10
